Paper: PMC9411556
Gene lists read by software from the paper's tables and supplementary files (Rummagene). Names were converted to human gene symbols, whatever the organism studied; row order is not kept.

Column: 41598_2022_Article_18572.nxml--Unnamed_0
Caption: the different concentrations of lidocaine, found to result in induction of significant growth inhibition (**1**)  Commonly modified genes in cancer cell lines with lidocaine treatmentGene symbolGDF15TRIB3ITGA2ACSS2INSIG1CHAC1LOC100093631SERF1AMKI67
Genes (8): ACSS2, CHAC1, GDF15, INSIG1, ITGA2, MKI67, SERF1A, TRIB3
